Paper: PMC6083608
Gene lists read by software from the paper's tables and supplementary files (Rummagene). Names were converted to human gene symbols, whatever the organism studied; row order is not kept.

Column: 13024_2018_270_MOESM1_ESM.xlsx-Table_S2-Gene
Caption: subjects. For the Illumina HumanQuad 660 W Array (Hoglinger et al. study), we used phs000**1**  Supplementary Tables S1-S5. (XLSX 636 kb)
Genes (14): PTPRT YLPM1 ASAP1 RUNX2 SEMA4D MTMR2 STX6 DUSP10 DDX27 SP1 DNAI3 MOBP SLCO1A2 MAPT

Column: 13024_2018_270_MOESM1_ESM.xlsx-Table_S4-Unnamed_1
Caption: subjects. For the Illumina HumanQuad 660 W Array (Hoglinger et al. study), we used phs000**1**  Supplementary Tables S1-S5. (XLSX 636 kb)
Genes (9): DUSP10 ASAP1 RUNX2 DNAI3 STX6 MAPT SP1 MOBP SLCO1A2

Column: 13024_2018_270_MOESM1_ESM.xlsx-Table_S5-Unnamed_6
Caption: subjects. For the Illumina HumanQuad 660 W Array (Hoglinger et al. study), we used phs000**1**  Supplementary Tables S1-S5. (XLSX 636 kb)
Genes (13): SYDE2 STX6 ASAP1 RUNX2 SP1 SLCO1A2 SP7 MR1 CYRIB SLCO1B1 MOBP DNAI3 AMHR2

Column: 13024_2018_270_MOESM1_ESM.xlsx-Table_S5-Unnamed_7
Caption: subjects. For the Illumina HumanQuad 660 W Array (Hoglinger et al. study), we used phs000**1**  Supplementary Tables S1-S5. (XLSX 636 kb)
Genes (5): SP1 MOBP AMHR2 STX6 ASAP1

Column: 13024_2018_270_MOESM1_ESM.xlsx-Table_S6-Table_S5_TWAS_results_for_predicted_differentially_expressed_genes_from_the_joint_analysis_summary_statistics
Caption: subjects. For the Illumina HumanQuad 660 W Array (Hoglinger et al. study), we used phs000**1**  Supplementary Tables S1-S5. (XLSX 636 kb)
Genes (17): PLCD3 RPS6KL1 CRHR1 NMT1 SP1 DBF4B WNT3 RPSA DCAKD CEP57 SKIC2 MAPT ADAM11 LRRC37A2 PLEKHM1 LRRC37A ARHGAP27
